Paper: PMC7326950
Source: Rummagene, which extracts columns of genes from supplementary tables. Genes are given as human symbols even where the study used another organism, and not in the table's order.

Column: fbioe-08-00677.nxml--Product_1
Caption: **Table 2**  Substrate specificity studies for ZgHGPRT/AMPK using different nucleotides and nucleobases as substratesAMPCMPGMPIMPUMPTMPXMPADP
Genes (5): EMP1, EMP2, MATN1, NT5C2, WDTC1
